Gene lists read by software from the paper's tables and supplementary files (Rummagene). Names were converted to human gene symbols, whatever the organism studied; row order is not kept.

Genes (13): RCCD1, PRKAA1, HIBCH, SMUG1, THBS3, ANKRD50, LARP7, HLA-C, FAM241A, GBA1, HRCT1, AP1AR, CFAP44
Column: main.nxml-Table_1-Gene

Genes (36): AP1AR, SUCO, IFT122, THBS3, LSG1, POLR1B, TTC14, RAVER2, ZNF502, CFHR1, SERPINC1, CFHR3, SPHKAP, RAB43, HIBCH, RAD54L2, GPR27, GBA1, SLC25A26, DYNLT5, CFAP44, ZMYM1, LCLAT1, AIRIM, PIGF, GPAT2, LRRC8B, TRIM58, CRIPT, NUP133, ZNF501, ANKRD50, WDSUB1, FHL3, EVI5, DNALI1
Column: mmc1.pdf-1-Unnamed_1

Genes (34): PLRG1, TBC1D9B, GPAT4, COL1A2, HRCT1, NIPAL2, CNTLN, NOXA1, TACC3, FGFR3, PNLDC1, PELO, MAPK9, ETFDH, UBE2D3, FAM221B, VPS13A, PRKAA1, LARP7, HPF1, WTAP, MANEA, ZNF322, PEX6, HLA-C, FAM241A, AGAP4, FAM53A, OGFRL1, RAB2A, NTAQ1, XKR9, PDCD6, DAGLB
Column: mmc1.pdf-2-Unnamed_1

Genes (33): DPP3, SLC18A2, CDK10, ZNF518A, LITAF, SMUG1, BTRC, SRGAP1, WASHC2C, SNX32, ASAH2B, NKX6-2, ART5, PDZD8, MAF, ITGB3, TM9SF3, CHMP1A, MTMR6, ZSCAN29, FLRT1, KCNAB3, CPSF2, FAM20A, ACY3, MFSD11, PTGDR, TLCD3A, RCCD1, TESC, EVI2A, EFCAB13, CAND1
Column: mmc1.pdf-3-Unnamed_1

Genes (26): ABHD12, DNAJC5, ZNF254, PSMB3, TTC19, ZNF667, TBCD, UBA52, SIPA1L3, CYP4F12, ZNF491, CFAP410, ZNF74, TMC2, ZNF100, AURKC, SPAG7, ZNF772, FAM3B, ZNF419, DRICH1, FUT1, GNB1L, DTD1, WIPI1, ZNF577
Column: mmc1.pdf-4-Unnamed_1

Genes (14): HIBCH, HLA-C, SMUG1, GBA1, LARP7, RCCD1, HRCT1, ANKRD50, THBS3, AP1AR, PRKAA1, SIT1, CFAP44, FAM241A
Column: mmc1.pdf-6-Variable

Genes (16): CCDC32, LY6K, ABO, DNAH11, PRKAA1, MICA, JRK, ANKRD50, KLHDC4, NOC3L, HLA-C, ACYP2, THBS3, HLA-A, HLA-F, PSCA
Column: mmc1.pdf-7-Unnamed_1

Paper: PMC12155810
